Paper: PMC12209745
Source: Rummagene, which extracts columns of genes from supplementary tables. Genes are given as human symbols even where the study used another organism, and not in the table's order.

Column: ART-77-884-s003.xlsx-SD1-Supp_Data_1_Proteins_measured_in_this_study
Genes (183): ADA, ANG, ANGPTL3, AOC3, APOM, ARTN, AXIN1, C1QTNF1, C2, CA1, CA3, CA4, CASP8, CCL11, CCL13, CCL14, CCL18, CCL19, CCL2, CCL20, CCL23, CCL25, CCL28, CCL3, CCL4, CCL5, CCL7, CCL8, CD244, CD274, CD40, CD46, CD5, CD59, CD6, CD8A, CDCP1, CDH1, CES1, CFHR5, CHL1, CNDP1, COL18A1, COMP, CR2, CRTAC1, CSF1, CST3, CST5, CX3CL1, CXCL1, CXCL10, CXCL11, CXCL5, CXCL6, CXCL8, CXCL9, DEFA1, DNER, DPP4, EFEMP1, EIF4EBP1, ENG, F11, F7, FAP, FCGR2A, FCGR3B, FCN2, FETUB, FGF19, FGF21, FGF23, FGF5, FLT3LG, GAS6, GDNF, GNLY, GP1BA, HGF, ICAM1, ICAM3, IFNG, IGFBP3, IGFBP6, IL10, IL10RA, IL10RB, IL12B, IL13, IL15RA, IL17A, IL17C, IL18, IL18R1, IL1A, IL2, IL20, IL20RA, IL22RA1, IL24, IL2RB, IL33, IL4, IL5, IL6, IL7, IL7R, ITGAM, KIT, KITLG, LCN2, LIF, LIFR, LILRB1, LILRB2, LILRB5, LTA, LTBP2, LYVE1, MBL2, MEGF9, MET, MFAP5, MMP1, MMP10, NCAM1, NGF, NID1, NOTCH1, NRP1, NRTN, NTF3, OSM, OSMR, PAM, PCOLCE, PLA2G7, PLAU, PLTP, PLXNB2, PRCP, PROC, PRSS2, PTPRS, QPCT, REG1A, REG3A, S100A12, SAA4, SELL, SERPINA5, SERPINA7, SIRT2, SLAMF1, SOD1, SPARCL1, ST6GAL1, STAMBP, SULT1A1, TCN2, TGFA, TGFB1, TGFBI, TGFBR3, THBS4, TIE1, TIMD4, TIMP1, TNC, TNF, TNFRSF11B, TNFRSF9, TNFSF10, TNFSF11, TNFSF12, TNFSF14, TNXB, TSLP, UMOD, VASN, VCAM1, VEGFA

Column: ART-77-884-s003.xlsx-SD1-Unnamed_2
Genes (178): ADA, ANG, ANGPTL3, AOC3, APOM, ARTN, AXIN1, C1QTNF1, C2, CA1, CA3, CA4, CASP8, CCL11, CCL13, CCL14, CCL19, CCL2, CCL20, CCL25, CCL28, CCL3, CCL4, CCL5, CCL7, CCL8, CD244, CD274, CD40, CD46, CD5, CD59, CD6, CD8A, CDCP1, CDH1, CES1, CFHR5, CHL1, CNDP1, COL18A1, COMP, CR2, CRTAC1, CSF1, CST3, CST5, CX3CL1, CXCL1, CXCL10, CXCL11, CXCL5, CXCL6, CXCL8, CXCL9, DEFA1, DNER, DPP4, EFEMP1, EIF4EBP1, ENG, F11, F7, FAP, FCGR2A, FCGR3B, FCN2, FETUB, FGF19, FGF21, FGF23, FGF5, FLT3LG, GAS6, GDNF, GNLY, GP1BA, HGF, ICAM1, ICAM3, IFNG, IGFBP3, IGFBP6, IL10, IL10RA, IL10RB, IL12B, IL13, IL15RA, IL17A, IL17C, IL18, IL18R1, IL1A, IL2, IL20, IL20RA, IL22RA1, IL24, IL2RB, IL33, IL4, IL5, IL6, IL7, IL7R, ITGAM, KIT, KITLG, LCN2, LIF, LIFR, LILRB2, LILRB5, LTBP2, LYVE1, MBL2, MEGF9, MET, MFAP5, MMP1, MMP10, NCAM1, NGF, NID1, NOTCH1, NRP1, NRTN, NTF3, OSM, OSMR, PAM, PCOLCE, PLA2G7, PLAU, PLTP, PLXNB2, PRCP, PROC, PRSS2, PTPRS, QPCT, REG1A, REG3A, S100A12, SAA4, SELL, SERPINA5, SERPINA7, SIRT2, SLAMF1, SOD1, SPARCL1, ST6GAL1, STAMBP, SULT1A1, TCN2, TGFA, TGFB1, TGFBI, TGFBR3, THBS4, TIE1, TIMD4, TIMP1, TNC, TNFRSF11B, TNFRSF9, TNFSF10, TNFSF11, TNFSF12, TNFSF14, TNXB, TSLP, UMOD, VASN, VCAM1, VEGFA

Column: ART-77-884-s003.xlsx-SD4-Supp_Data_4_Differential_protein_abundance_analysis_TAK_vs_HC; ART-77-884-s003.xlsx-SD5-Supp_Data_5_Differential_protein_abundance_analysis_LV-GCA_vs_HC; ART-77-884-s003.xlsx-SD6-Supp_Data_6_Differential_protein_abundance_analysis_TAK_vs_LV-GCA; ART-77-884-s003.xlsx-SD7-Supp_Data_7_Differential_protein_abundance_analysis_Active_TAK_vs_Inactive_TAK; ART-77-884-s003.xlsx-SD8-Supp_Data_8_Differential_protein_abundance_analysis_Active_LV-GCA_vs_Inactive_LV-GCA; and 4 more
Genes (157): ADA, ANG, ANGPTL3, AOC3, APOM, AXIN1, C1QTNF1, C2, CA1, CA3, CA4, CCL11, CCL13, CCL14, CCL18, CCL19, CCL2, CCL20, CCL23, CCL25, CCL28, CCL3, CCL4, CCL5, CCL7, CCL8, CD244, CD274, CD40, CD46, CD5, CD59, CD6, CD8A, CDCP1, CDH1, CES1, CFHR5, CHL1, CNDP1, COL18A1, COMP, CR2, CRTAC1, CSF1, CST3, CST5, CX3CL1, CXCL1, CXCL10, CXCL11, CXCL5, CXCL6, CXCL8, CXCL9, DEFA1, DNER, DPP4, EFEMP1, EIF4EBP1, ENG, F11, F7, FCGR2A, FCGR3B, FCN2, FETUB, FGF19, FGF21, FGF23, FLT3LG, GAS6, GNLY, GP1BA, HGF, ICAM1, ICAM3, IFNG, IGFBP3, IGFBP6, IL10, IL10RA, IL10RB, IL12B, IL17A, IL17C, IL18, IL18R1, IL6, IL7, IL7R, ITGAM, KIT, KITLG, LCN2, LIFR, LILRB1, LILRB2, LILRB5, LTA, LYVE1, MBL2, MEGF9, MET, MFAP5, MMP1, MMP10, NCAM1, NID1, NOTCH1, NRP1, NTF3, OSM, OSMR, PAM, PCOLCE, PLA2G7, PLAU, PLTP, PLXNB2, PRCP, PROC, PRSS2, PTPRS, QPCT, REG1A, REG3A, S100A12, SAA4, SELL, SERPINA5, SERPINA7, SPARCL1, ST6GAL1, STAMBP, TCN2, TGFA, TGFB1, TGFBI, TGFBR3, THBS4, TIE1, TIMD4, TIMP1, TNC, TNF, TNFRSF11B, TNFRSF9, TNFSF10, TNFSF11, TNFSF12, TNFSF14, TNXB, UMOD, VASN, VCAM1, VEGFA

Column: ART-77-884-s003.xlsx-SD4-Unnamed_1; ART-77-884-s003.xlsx-SD5-Unnamed_1; ART-77-884-s003.xlsx-SD6-Unnamed_1; ART-77-884-s003.xlsx-SD7-Unnamed_1; ART-77-884-s003.xlsx-SD8-Unnamed_1; and 4 more
Genes (152): ADA, ANG, ANGPTL3, AOC3, APOM, AXIN1, C1QTNF1, C2, CA1, CA3, CA4, CCL11, CCL13, CCL14, CCL19, CCL2, CCL20, CCL25, CCL28, CCL3, CCL4, CCL5, CCL7, CCL8, CD244, CD274, CD40, CD46, CD5, CD59, CD6, CD8A, CDCP1, CDH1, CES1, CFHR5, CHL1, CNDP1, COL18A1, COMP, CR2, CRTAC1, CSF1, CST3, CST5, CX3CL1, CXCL1, CXCL10, CXCL11, CXCL5, CXCL6, CXCL8, CXCL9, DEFA1, DNER, DPP4, EFEMP1, EIF4EBP1, ENG, F11, F7, FCGR2A, FCGR3B, FCN2, FETUB, FGF19, FGF21, FGF23, FLT3LG, GAS6, GNLY, GP1BA, HGF, ICAM1, ICAM3, IFNG, IGFBP3, IGFBP6, IL10, IL10RA, IL10RB, IL12B, IL17A, IL17C, IL18, IL18R1, IL6, IL7, IL7R, ITGAM, KIT, KITLG, LCN2, LIFR, LILRB2, LILRB5, LYVE1, MBL2, MEGF9, MET, MFAP5, MMP1, MMP10, NCAM1, NID1, NOTCH1, NRP1, NTF3, OSM, OSMR, PAM, PCOLCE, PLA2G7, PLAU, PLTP, PLXNB2, PRCP, PROC, PRSS2, PTPRS, QPCT, REG1A, REG3A, S100A12, SAA4, SELL, SERPINA5, SERPINA7, SPARCL1, ST6GAL1, STAMBP, TCN2, TGFA, TGFB1, TGFBI, TGFBR3, THBS4, TIE1, TIMD4, TIMP1, TNC, TNFRSF11B, TNFRSF9, TNFSF10, TNFSF11, TNFSF12, TNFSF14, TNXB, UMOD, VASN, VCAM1, VEGFA

Column: ART-77-884-s003.xlsx-SD12-Supp_Data_12_Differential_protein_abundance_analysis_C-GCA_vs_Not_C-GCA; ART-77-884-s003.xlsx-SD13-Supp_Data_13_Differential_protein_abundance_analysis_C-GCA_TAB_vs_Not_C-GCA; ART-77-884-s003.xlsx-SD14-Supp_Data_14_Differential_protein_abundance_analysis_C-GCA_TAB-_vs_Not_C-GCA
Genes (166): ADA, ANG, ANGPTL3, AOC3, APOM, AXIN1, C1QTNF1, C2, CA1, CA3, CA4, CASP8, CCL11, CCL13, CCL14, CCL18, CCL19, CCL2, CCL20, CCL23, CCL25, CCL28, CCL3, CCL4, CCL5, CCL7, CCL8, CD244, CD274, CD40, CD46, CD5, CD59, CD6, CD8A, CDCP1, CDH1, CES1, CFHR5, CHL1, CNDP1, COL18A1, COMP, CR2, CRTAC1, CSF1, CST3, CST5, CX3CL1, CXCL1, CXCL10, CXCL11, CXCL5, CXCL6, CXCL8, CXCL9, DEFA1, DNER, DPP4, EFEMP1, EIF4EBP1, ENG, F11, F7, FAP, FCGR2A, FCGR3B, FCN2, FETUB, FGF19, FGF21, FGF23, FLT3LG, GAS6, GDNF, GNLY, GP1BA, HGF, ICAM1, ICAM3, IFNG, IGFBP3, IGFBP6, IL10, IL10RA, IL10RB, IL12B, IL15RA, IL17A, IL17C, IL18, IL18R1, IL20RA, IL2RB, IL4, IL6, IL7, IL7R, ITGAM, KIT, KITLG, LCN2, LIFR, LILRB1, LILRB2, LILRB5, LTA, LTBP2, LYVE1, MBL2, MEGF9, MET, MFAP5, MMP1, MMP10, NCAM1, NID1, NOTCH1, NRP1, NTF3, OSM, OSMR, PAM, PCOLCE, PLA2G7, PLAU, PLTP, PLXNB2, PROC, PRSS2, PTPRS, QPCT, REG1A, S100A12, SAA4, SELL, SERPINA5, SERPINA7, SIRT2, SLAMF1, SPARCL1, ST6GAL1, STAMBP, SULT1A1, TCN2, TGFA, TGFB1, TGFBI, TGFBR3, THBS4, TIE1, TIMD4, TIMP1, TNC, TNF, TNFRSF11B, TNFRSF9, TNFSF10, TNFSF11, TNFSF12, TNFSF14, TNXB, UMOD, VASN, VCAM1, VEGFA

Column: ART-77-884-s003.xlsx-SD12-Unnamed_1; ART-77-884-s003.xlsx-SD13-Unnamed_1; ART-77-884-s003.xlsx-SD14-Unnamed_1
Genes (161): ADA, ANG, ANGPTL3, AOC3, APOM, AXIN1, C1QTNF1, C2, CA1, CA3, CA4, CASP8, CCL11, CCL13, CCL14, CCL19, CCL2, CCL20, CCL25, CCL28, CCL3, CCL4, CCL5, CCL7, CCL8, CD244, CD274, CD40, CD46, CD5, CD59, CD6, CD8A, CDCP1, CDH1, CES1, CFHR5, CHL1, CNDP1, COL18A1, COMP, CR2, CRTAC1, CSF1, CST3, CST5, CX3CL1, CXCL1, CXCL10, CXCL11, CXCL5, CXCL6, CXCL8, CXCL9, DEFA1, DNER, DPP4, EFEMP1, EIF4EBP1, ENG, F11, F7, FAP, FCGR2A, FCGR3B, FCN2, FETUB, FGF19, FGF21, FGF23, FLT3LG, GAS6, GDNF, GNLY, GP1BA, HGF, ICAM1, ICAM3, IFNG, IGFBP3, IGFBP6, IL10, IL10RA, IL10RB, IL12B, IL15RA, IL17A, IL17C, IL18, IL18R1, IL20RA, IL2RB, IL4, IL6, IL7, IL7R, ITGAM, KIT, KITLG, LCN2, LIFR, LILRB2, LILRB5, LTBP2, LYVE1, MBL2, MEGF9, MET, MFAP5, MMP1, MMP10, NCAM1, NID1, NOTCH1, NRP1, NTF3, OSM, OSMR, PAM, PCOLCE, PLA2G7, PLAU, PLTP, PLXNB2, PROC, PRSS2, PTPRS, QPCT, REG1A, S100A12, SAA4, SELL, SERPINA5, SERPINA7, SIRT2, SLAMF1, SPARCL1, ST6GAL1, STAMBP, SULT1A1, TCN2, TGFA, TGFB1, TGFBI, TGFBR3, THBS4, TIE1, TIMD4, TIMP1, TNC, TNFRSF11B, TNFRSF9, TNFSF10, TNFSF11, TNFSF12, TNFSF14, TNXB, UMOD, VASN, VCAM1, VEGFA

Column: ART-77-884-s003.xlsx-SD18-Supp_Data_18_Comparison_of_active_TAK_active_LV-GCA_and_C-GCA_TAB_proteomic_profiles
Genes (111): ADA, ANG, ANGPTL3, AOC3, APOM, AXIN1, C1QTNF1, C2, CA1, CCL11, CCL14, CCL18, CCL19, CCL20, CCL23, CCL3, CCL5, CCL7, CD274, CD40, CD59, CD6, CDCP1, CDH1, CES1, CFHR5, CNDP1, COL18A1, COMP, CR2, CRTAC1, CSF1, CST3, CXCL1, CXCL10, CXCL11, CXCL5, CXCL8, CXCL9, DEFA1, DNER, DPP4, EFEMP1, EIF4EBP1, ENG, F11, F7, FCGR3B, FCN2, FGF21, FGF23, GNLY, GP1BA, HGF, ICAM1, ICAM3, IGFBP3, IL10, IL10RB, IL17A, IL18, IL18R1, IL6, IL7, IL7R, KIT, KITLG, LCN2, LILRB2, LTA, MBL2, MEGF9, MET, MMP1, MMP10, NCAM1, NID1, NOTCH1, NRP1, OSM, OSMR, PAM, PCOLCE, PLAU, PRSS2, PTPRS, QPCT, REG1A, S100A12, SAA4, SERPINA5, ST6GAL1, STAMBP, TCN2, TGFA, TGFB1, TGFBI, THBS4, TIMD4, TIMP1, TNC, TNF, TNFRSF11B, TNFSF10, TNFSF11, TNFSF12, TNFSF14, TNXB, UMOD, VCAM1, VEGFA

Column: ART-77-884-s003.xlsx-SD18-Unnamed_1
Genes (107): ADA, ANG, ANGPTL3, AOC3, APOM, AXIN1, C1QTNF1, C2, CA1, CCL11, CCL14, CCL19, CCL20, CCL3, CCL5, CCL7, CD274, CD40, CD59, CD6, CDCP1, CDH1, CES1, CFHR5, CNDP1, COL18A1, COMP, CR2, CRTAC1, CSF1, CST3, CXCL1, CXCL10, CXCL11, CXCL5, CXCL8, CXCL9, DEFA1, DNER, DPP4, EFEMP1, EIF4EBP1, ENG, F11, F7, FCGR3B, FCN2, FGF21, FGF23, GNLY, GP1BA, HGF, ICAM1, ICAM3, IGFBP3, IL10, IL10RB, IL17A, IL18, IL18R1, IL6, IL7, IL7R, KIT, KITLG, LCN2, LILRB2, MBL2, MEGF9, MET, MMP1, MMP10, NCAM1, NID1, NOTCH1, NRP1, OSM, OSMR, PAM, PCOLCE, PLAU, PRSS2, PTPRS, QPCT, REG1A, S100A12, SAA4, SERPINA5, ST6GAL1, STAMBP, TCN2, TGFA, TGFB1, TGFBI, THBS4, TIMD4, TIMP1, TNC, TNFRSF11B, TNFSF10, TNFSF11, TNFSF12, TNFSF14, TNXB, UMOD, VCAM1, VEGFA

Column: ART-77-884-s003.xlsx-SD19-Supp_Data_19_Proteins_Genes_dysregulated_in_both_LVV_plasma_and_arterial_tissue
Genes (47): AOC3, C2, CCL19, CCL5, CCL7, CD274, CD40, CD6, CDCP1, CDH1, COL18A1, CR2, CRTAC1, CSF1, CST3, CXCL1, CXCL10, CXCL11, CXCL9, DNER, DPP4, GP1BA, HGF, ICAM3, IL10RB, IL18, IL18R1, IL7, IL7R, LILRB2, MMP1, NCAM1, NRP1, OSMR, PAM, PLAU, PRSS2, PTPRS, QPCT, ST6GAL1, TGFBI, TIMD4, TIMP1, TNC, TNF, TNFSF10, VCAM1
